Gene lists read by software from the paper's tables and supplementary files (Rummagene). Names were converted to human gene symbols, whatever the organism studied; row order is not kept.

Genes (7): ECE1, EDNRB, SOX10, GDNF, NRG1, EDN3, RET
Column: 41434_2021_Article_268.nxml--Gene
Caption: To date, around 2**1**  A number of HSCR genes in humans with its corresponding inheritance patterns and syndromic associationsRETGDNFNTNEDNRBEDN3PH0X2BSOX10ECE1ZFHX1B (SIP1)KIA1279 (KBP)TTF1 (TITF1)NRG1

Paper: PMC9684071
